Paper: PMC4313942
Source: Rummagene, which extracts columns of genes from supplementary tables. Genes are given as human symbols even where the study used another organism, and not in the table's order.

Column: pone.0117433.s003.xls-Sheet0-Upstream_Regulator
Caption: are lipopolysaccharide, TGFB1, beta-estradiol, dexamethasone and TNF. The putative target proteins are listed in **S3 Supporting**  IPA analysis.In the table are listed the putative upstream regulators and their relative target.(XLS)  Click here for additional data file
Genes (757): EGFR, FOLR1, NR0B2, TAL1, PSMB7, GLIS2, RGMB, S100A10, RNH1, RAB7B, FGF10, INSIG1, TFEB, NR2F6, HMGA1, FOS, DPP4, SYVN1, PIK3CA, MGAT3, CYTH3, NR2C2, KLK6, SLC25A13, NOP58, CLEC11A, DICER1, RETNLB, CDH1, SND1, SRC, NR1H4, ARHGDIG, HMGN1, EPO, KLF2, CFH, THOC5, NOX4, CSF1, TRIM24, RXRA, SMAD4, COL4A3, WNT3A, NR1I2, MDC1, GTF2I, ABCC9, SEMA7A, CREB3L3, ESR1, ONECUT1, ARRB1, TGFB3, RHOJ, TFCP2, IKBKG, SMARCC1, CIDEA, SECISBP2, RNF17, KAT2B, CFB, PSEN2, TNF, SREBF1, CTNNB1, MAOB, SNCA, RRAS2, PPARGC1B, HTT, DST, ESRRG, AK1, PTGES, CLDN4, PKM, MCAM, TP63, BIRC5, PPARGC1A, MECP2, CHUK, APP, CHTOP, SYNPO, DSP, H2AZ1, IL6, ALKBH5, ADCYAP1, FH, F2R, NSD1, ENO1, MTA1, ITGAV, NR2F2, RETN, EIF4A1, TAOK2, CTH, DIRAS3, CLDN3, AR, PPP1R3A, CNTN1, GFI1, LCN2, HFE, CLDN7, NPR1, EGFLAM, CLU, SOAT1, RAP1B, F2RL1, HDAC3, ITIH2, FOXJ2, PTEN, S100A4, SOX9, PDX1, MED13, DYRK1B, ATP2B2, OSM, EDN1, HSPA5, REL, CEBPE, SMAD7, VGLL3, NRG2, TIMP1, CREM, NRAS, MAPK14, PLN, RELB, ESRRA, RHOQ, POU2F3, FGF2, MYCN, ANGPT2, RACGAP1, KRAS, ITCH, HAT1, NBN, KCNK9, PTK2B, EEF1D, ERBB4, PTK2, TAF4, IL13, SFTPA2, KDM8, PRMT6, PLAUR, HNF1A, PREB, NAP1L1, CD36, FXYD5, CFTR, AEBP1, DDIT3, EZH2, FRMD6, RET, PTGS2, FAM3B, GPX1, XBP1, TAF4B, SMURF2, GAL, SNAI3, EFEMP2, GCG, SP100, MAP2K7, NOLC1, ATF2, UBA2, MKI67, C3AR1, JUN, ELF3, ALYREF, KEAP1, CXCL8, KRT14, PRKG1, IL4R, TOP2B, KDELR1, ACOX1, HGF, SMAD3, NHERF1, ALOX15, FOXA2, SOX2, THY1, CDC6, EPAS1, TXN, CBX7, KRT5, DAB2IP, HSD11B1, RBP2, PALS1, CEBPB, IGF1R, IQGAP1, IGF1, MAPK11, PDIA3, HACE1, PPP1CA, SP3, KITLG, N4BP2L2, IL6ST, EGR1, GPD1, COL7A1, SGMS2, PAX5, TRH, SEPHS1, TSC2, PTPN11, HOXA9, FBLN5, JAK2, ARHGEF25, HSP90B1, APOC1, BRD2, DEF6, CR1L, IL18, SCGB3A2, RLIM, THRA, FDCSP, LIPE, RELA, TNFAIP6, NR3C2, ATM, TINCR, DAG1, TGFB1, MMP2, DROSHA, NME1, PDLIM2, CIP2A, SERPINF1, DCN, FHIT, H1-6, FST, TXNDC5, IL5, FOXO1, KLF4, ATF4, NRIP1, OGT, AFM, RRAD, PRDX2, INSR, APC, NR1I3, ALB, ACE2, SCGB1A1, CBR1, TBP, SELENOS, HSF1, WWTR1, NEIL2, NR3C1, GDF2, EIF4G2, CXCL12, MMP9, ZBTB33, GPI, FUT8, IL4, AIRE, APOH, XRCC5, AGT, IRF6, CCN5, FGF1, FBN1, SIM1, KLF15, FN1, TGFB1I1, LIPG, NTN1, BCL3, FOXC2, VDR, PRKCE, MAP3K3, ALDH1A2, NFKB1, SIRT1, APOA2, STK40, UBE2Q1, CMTM8, CEBPD, TGFA, FOXO3, SLC12A6, INS, WWC1, ROCK2, NR1D2, MAPK3, HAO1, XRCC6, SNAI2, RBPJ, IL6R, ATP8A2, STAT3, SFRP4, ETS1, NFYA, PSMA1, LRP1, TWIST1, ZNF202, ALCAM, LIFR, LDLR, MACROH2A1, GNA15, RLN2, PDCL, ADIPOQ, CNTF, RCE1, TCF3, IDH1, POU2F1, SSTR2, OSMR, CTBP1, GCDH, ESX1, PER1, HNF4A, E2F1, SPP1, TP53, GALNT3, LTBR, CTF1, ZDHHC2, EP300, CTSB, NR1H2, VHL, F3, POR, IRF1, VPS26A, BID, DYSF, ABCA1, STAT6, DNAJA4, CHI3L1, F7, FGF19, TGM2, CDH11, ATP2A1, ERBB2, NOXO1, PRKN, NEDD9, EDEM1, IVNS1ABP, LCAT, GHR, CTBP2, HIF1A, THBS1, STAR, COMMD1, CXCL14, IBSP, MTPN, AMOT, PRL, TGFB2, THOC1, S100P, NKX2-1, YY1, ERBB3, EHHADH, IGHMBP2, CYTH1, CXCR4, GPER1, AREG, PIAS3, EGF, MAPK8, PSMD4, GABPB1, MEDAG, IL3, PTP4A3, LARGE1, WT1, SRF, MYB, STAT1, PACS2, NEUROG1, IGF2BP1, SP1, GAB2, IL17A, APOA1, PRKAA2, CREBBP, FKBP4, LGALS3, VAV2, MAT1A, ADAMTS5, MYOD1, GDNF, NGF, NCK1, MBD1, NOS2, PREX1, SPTLC2, POU2AF1, PSEN1, MAPK9, LMNB1, COL18A1, ELF5, STAT5B, CEBPA, ESRP2, SAT1, HNRNPA2B1, ICMT, EFEMP1, ERF, RARB, NCF2, BSG, ADAMTS12, SCARB1, CKAP4, PARP2, LPL, NOTCH3, CSF3, NCOA6, CACNA1C, USF1, NPC1, IQSEC1, HSD17B4, LGALS1, RNF139, SUMO3, MET, FARP2, PRR13, VEGFA, LOXL2, PPP3R1, SMAD2, EFNA1, HBEGF, DSG3, CLCN5, FABP7, SIX1, SLC13A1, TFAP2C, CREB1, FZD8, CYP27A1, PROC, PRDM1, PRNP, PSMB4, PECAM1, IPMK, ITIH1, ADRB1, MLXIPL, IRF4, DOHH, ERN1, MAP2K1, IRF8, IKBKB, THRB, STK11, COL9A1, H2AX, LAMC1, USF2, CDKN2A, SNAI1, DNMT1, MIA, SOD1, PER3, MAPT, HNRNPU, TCF12, FKRP, F11R, MTOR, EHF, FOXO4, RUNX1, CRH, H1-2, NRG1, FBXO32, SDCBP, AGTR1, TGFBR1, BAX, LEPR, TGFBR2, POU5F1, HRG, COL6A1, SMARCB1, P4HB, CYP19A1, PSMD8, PRKCA, RHOA, PAX3, BPIFA1, AKT1, TXNIP, BAG4, PLG, IL2, PPP3CA, HNRNPK, CHMP3, AQP1, IL15, PLAU, SPDEF, ID1, PRKDC, TGFBI, HOXA10, AGTR2, C2, AZGP1, F10, CYFIP2, TP73, CFD, MAPK1, PRLR, ZEB1, LDLRAP1, IRF2, AP2B1, LIF, ESR2, GAPDH, RORC, DIO3, CYP2E1, SLC39A6, HRAS, RHO, CSF3R, FOXM1, ARNT2, THBS4, RAC2, SLIT3, GNAS, SRI, NCAM1, PLTP, OAZ1, IGF2BP3, EHMT1, RBBP5, CDC42BPB, NR1H3, ALX1, CD44, NFKBIA, CDK5, HEXIM1, TFAP2A, LCOR, DOCK1, POMC, IL22, SERPINE1, IGF2, PIK3C2B, SBDS, F2, STAU1, SMARCA4, CD28, SGK1, ZDHHC7, ANXA1, PCYT2, NR2F1, NID1, PLPP3, HOXD3, RGCC, CETP, ZNF224, ARNT, IDH2, IRS2, KAT5, STAT5A, BSCL2, SCD, ACKR3, INHA, ITGB1, SUMO2, AHR, EIF2B2, NFE2L2, HNF1B, MRTFA, IL1B, APOE, RILP, ATIC, GH1, WNT5A, ELOVL2, FMR1, IFNG, SERPINB5, TWIST2, ALS2, MED30, PPARD, PFN1, EBF1, COL10A1, RB1, OAS1, LOXL3, MAF1, C3, SERPINB4, APOB, IL1A, CSNK2A2, PPARA, CDKN1A, ACE, LRPAP1, NOTCH1, SEL1L, FGF3, LEP, SPI1, CA4, NR5A2, SPRED1, CCN2, IQUB, HSP90AA1, CLCA2, MYOC, LPIN1, MBD2, AGR2, NFIX, MC4R, TERT, PRKCB, RPN2, GALNT6, CAV1, RXRG, RYK, IFI30, RAB9A, EPOR, CEBPG, PTBP1, IRS1, MRTFB, PSMB5, CSF2, PPP1R1A, GMNN, ELANE, IL10, CSNK2A1, MYC, PPARG, LIPC, KLF8, OGA, RORA, MTTP, PACS1, RAC1, FERMT2, NR4A1, FLOT2, PKD1, IL11, ACTA2, ETV4, SMARCE1
